Source: Rummagene, which extracts columns of genes from supplementary tables. Genes are given as human symbols even where the study used another organism, and not in the table's order.

Genes (5): DIO2, ACKR2, MAB21L3, UBA7, CENPX
Column: 41597_2025_Article_4537.nxml-Table_1-ID; 41597_2025_Article_4537.nxml-Table_3-ID

Paper: PMC11829977
